Gene lists read by software from the paper's tables and supplementary files (Rummagene). Names were converted to human gene symbols, whatever the organism studied; row order is not kept.

Genes (13): ISG15, RBMX, SRSF7, OXSR1, CA2, PCBP1, PDXDC1, RAB2A, SCIN, L1CAM, LGALS3BP, AGR3, RABL6
Column: pr4c00102.nxml-Table_1-UniProt_ID

Genes (768): CCT7, RPS27, VCL, RPS3A, RPS9, SNRPD3, YWHAH, ACTN1, SRP14, HUWE1, IDE, YWHAE, PRDX1, RPS2, NAP1L4, PDIA3, IARS1, LMNA, ETF1, S100A11, ANXA2, PPP1R7, RIDA, MCM4, PPP2R2A, MYOF, HDGF, TUBB, RPS3, ABHD14B, EIF3G, AP1M2, EIF5A, KYNU, RPL11, HEBP1, AACS, CPNE3, NUCLEOLIN, DPYSL2, ARL3, PPP1CA, RPL18, PCLAF, UBE2L3, APEH, AP2M1, MDH1, SNRPA, EIF4A3, UBE2N, LRRFIP1, PRDX5, USP9X, NME1, TUBB4B, RPS15A, RTCB, HGS, ATP6V1C1, GNB4, HMGB2, PGAM1, CSE1L, GSPT1, DDX1, COPA, PSMD12, NAMPT, PRMT1, FABP5, TMSB4X, UMPS, UCHL5, PMM2, HNRNPAB, RPS11, UBQLN2, STAT1, EIF3F, UNC45A, TBCA, LMNB1, NCBP2, DPP3, SUMO1, AHCY, MAGED2, UGP2, CA2, HSP90B1, GFUS, DYNC1H1, TSNAX, EEF1G, ASL, LMAN2, G6PD, SRP9, HSPA6, UBXN1, ATP6V1A, HSPD1, OTUB1, TARDBP, MYDGF, LRRC47, HNRNPH2, HARS1, ARHGDIA, SNX2, WDR77, HSPH1, PRMT5, BLVRB, DHX15, CCT6A, KIF5B, RELA, CKB, EIF3L, PSMB6, RAN, UGDH, HAGH, IMPDH2, GLRX3, PPM1G, FUS, RPS7, DDX39A, EIF3M, ADH5, SHTN1, TALDO1, PARK7, PCBP2, RPS16, XPO1, HNRNPF, GMPPB, NUDT2, TPM1, SART3, PFDN5, RPL34, CAPN1, SAE1, EEF1D, SNX6, PKM, ST13, SPTBN1, SNX12, TKT, MCM5, RPL22, RPS25, PRKAG1, RPS20, RANBP1, TMOD3, RPL10A, YWHAQ, BAG6, STRAP, NONO, PFKP, CNDP2, TPP2, MYO1B, MYH10, RACK1, SYNCRIP, NIT2, LXN, SH3GLB2, USO1, PSMD14, ARPC1A, AKR1A1, PAFAH1B3, DNAJB1, PRDX2, PNP, PAPSS1, CAPS, VARS1, UBA1, HNRNPM, FBP1, CTTN, PDCD6IP, CCT8, BZW1, SRSF3, NT5C2, NRAS, DCTPP1, COPB1, SEC61B, H2BC13, CS, PSMC4, EFTUD2, PTMA, MYO1C, RPS14, SELENBP1, AARS1, PAICS, PRKCSH, PCBP1, ARPC2, RPL27A, S100A13, ACTN4, PSMA5, RAD23B, ENO1, ARF6, RAB6A, RAB1B, RNH1, RRM2, SSB, DNM2, ILF3, RO60, RPL30, FLNA, RPL35A, GSTM3, CORO1B, CDV3, SYNGR2, ACLY, LTA4H, CAP1, ALDOA, PRPF8, GART, XPNPEP1, MAGOH, EEA1, AKR1C1, PLEC, ACO1, CTNNA1, SNRPD2, H2AC7, PSMC2, H2AZ2, PPIA, NASP, RPL12, FKBP3, ARPC5L, PSMC6, SEPTIN9, CFL1, HNRNPU, PYGB, PFDN2, OGA, PSMA7, TNPO1, DDX17, TPR, AP1B1, ISOC1, GLO1, GRB2, HSPBP1, SRI, KPNB1, STUB1, RPS19, SOD1, ARF1, PFN2, EEF1E1, AGR2, HNRNPC, GDI1, TKFC, SFPQ, TPD52, GPI, YARS1, H3C15, UPF1, RBM8A, MARCKS, COPB2, CRABP2, MAPRE1, MTHFD1, EIF4B, SBDS, IDH1, ANXA3, CSTB, TWF1, SAR1A, PDIA6, ESD, HDLBP, SMS, INPP4B, PSMG3, HEATR6, PRDX6, ELOC, PSMD9, RPL7, EDF1, VCP, TXN, TPM4, TUFM, GBE1, MAPK1, ATIC, RPS24, MB, TPD52L2, ACOT7, PSMD4, PTGR2, GSS, DDX5, LGALS3, APRT, GMFB, CAD, DSTN, ANXA11, AHSA1, FKBP1A, NSFL1C, FBP2, HYOU1, CMBL, NME3, TFRC, CTPS1, CCT2, RBM3, PPM1A, EIF3H, ERP44, GSR, PAPSS2, AP1S1, CLTA, ARPC3, NACA, PUF60, FASN, PSMA1, PFDN6, DBI, HNRNPK, EIF2S1, UBE2I, RABL6, COPS3, GLOD4, HSPA5, EIF1AX, ANP32A, HNRNPA1L3, SEC24C, GANAB, AP3B1, LASP1, SERPINH1, MVK, EIF4A1, PSMB5, PDXDC1, STMN1, SERPINB6, PSMD11, MVD, CCT3, PYCARD, MYL6, PSMD7, PCNA, ASPSCR1, ANXA5, SCIN, RPL28, CLIC1, MAPK3, ADRM1, FDPS, HSP90AA1, HSPE1, STAU1, FKBP4, RPA1, CRABP1, ACTA1, SHMT1, RPL23A, EIF3A, USP5, TXNDC5, GET3, RAB2A, SRSF7, CLIC3, DDX3X, DUSP3, RPL7A, LAP3, APMAP, HK1, MYG1, USP7, WDR1, RPLP0, UBA2, TBCB, RPS18, BASP1, MCM2, POR, H4C1, SF3B3, PPA1, LSM4, IPO4, RPLP2, DYNC1I2, MAP2K1, FH, PSMD2, DDB1, PDIA4, RARS1, PAAF1, EZR, RUFY1, SULT2B1, MYH14, YWHAB, GMPPA, HSPA1B, UBE2K, DCXR, DDOST, PRPF19, EIF3B, CAPG, ALDOC, S100P, MCM6, IQGAP1, TLN1, PFN1, PEBP1, PSMB7, HMGB1, RPA3, SRSF1, NAGK, CDC37, NPEPL1, ACTG1, RPL15, ATP1A1, UBE2V1, SPTAN1, RAB7A, CSDE1, GOT1, HEBP2, DARS1, CBR1, TBCD, P4HB, TCP1, RBMX, MAT2B, EIF3D, HDDC2, CAPNS1, CAPZA1, PPIB, MCM7, PSMA4, PTPA, MAT2A, HNRNPH3, RPL21, GCN1, DDX19A, KHSRP, HSPA8, RAB5C, UBE2M, MYO6, XRCC6, FUBP1, PCBD1, STIP1, PSMC3, HADHA, UBE2Z, ACTR2, ARF5, RPS4X, EEF1A2, PSMD3, DDAH1, EPRS1, MAP4, PSMD8, RPSA, INPPL1, PSMD13, LSS, NQO1, DIAPH1, RUVBL2, MYH9, GALK1, RPS13, PLAA, YWHAZ, RPL3, CAND1, CTSD, GNAS, GFPT1, NSUN2, VAMP8, QNG1, CLTB, PPP2R5D, PPME1, BCAP31, EIF4G1, PTPN11, CCT4, YBX1, PSME2, MMS19, ADSS2, RAP1A, SORD, PAK2, CHMP4A, CALM3, FARSB, HAT1, CNPY2, CBR3, PSMB1, CALML5, SUB1, NUDCD2, TARS1, ATG7, SRM, PSME1, AAMDC, RAD23A, LARS1, SUMO2, PGM2, AKR7A2, RPL23, SNRPA1, MVP, LDHA, ANP32B, PSMB4, RPL24, RPS8, BPNT1, BAX, UBE2V2, DSP, RBM12, THUMPD1, DBNL, STARD10, SUGT1, RPL27, PGK1, DCTN1, GMPS, RAC1, TPM3, CANX, RPL13, RPL35, CAPZB, PREX1, CBX3, ACTR3, NHERF1, DHX9, COPS4, COTL1, PSMC5, PYGL, SH3BGRL, ACBD3, RPS23, EIF3I, HNRNPA2B1, OLA1, ILF2, NUMA1, SNX5, PPCS, EIF3C, UBA52, DUSP23, MYL12A, HNRNPUL2, POTEE, TRIM28, CYCS, SNX1, ACTR1A, SF3B2, ACP1, ISG15, HSPB1, PSMD5, STK26, SNX3, NUDC, RDX, RPL26L1, SF3A3, PSMA2, RAB11A, PHGDH, PGD, RPL36, H1-5, PLPBP, PSMB2, RUVBL1, FAM50A, RPN1, CACYBP, CCAR2, LGALS1, CCT5, EFHD2, PRKDC, KARS1, HSP90AB1, TTLL12, ASS1, PDCD5, SNRNP200, ABCE1, PSMB3, MCM3, SCRN1, SRP54, RBX1, PPIH, RBBP4, VPS35, AIF1L, S100A6, SEC11A, SEC31A, NANS, TUBB3, FLNB, NPM1, ANXA7, VAT1, ALDH9A1, MYL1, GDI2, SSH3, PA2G4, TSN, NIBAN2, PSMA3, TRIM25, ANXA6, TAGLN2, EPS15L1, PFDN1, SF3B1, SRP68, PABPC1, EEF2, TXNRD1, ARF4, ARPC5, ARHGAP1, EIF3E, LLGL2, RPL4, HSPA4, PSMA6, AGR3, ANXA4, GAPDH, RPS6, GPD1L, KPNA2, HNRNPD, PSMD6, SET, GGCT, ACAT2, DDAH2, CLTC, AP1G1, NPEPPS, PFKL, ELOB, DNPEP, USP14, COPG1, MDH2, IDH2, RPL6, ATP6V1G1, BLVRA, PPP3CA, MAP2K2, ARL8A, TPI1, TUBA1C, ARFGAP1, USP15, XRCC5, ERP29, UBL4A, CDK1, YWHAG, PSMD1, DCTN3, SND1, RRM1, HSPA9, AHNAK, FARSA, KRT18, CSK, APEX1, PPP2R1A, HINT1, RNPEP, PLIN3, SERPINB1, HMGCS1, SFN, ADK, XPOT, ARPC4
Column: pr4c00102_si_003.xlsx-Supplementary_Table_S1_E2_profi-Unnamed_1

Genes (929): RPL4, CCT3, CYC1, SART3, CMBL, PSMB1, RPL22, NIBAN2, DIABLO, GTPBP4, SNRPA, RPS16, PKM, FBLL1, ATAD3A, LGALS1, EIF5A, CKMT1A, RPS20, ENO1, PSIP1, MRPL12, PSME2, CYB5R1, ACP1, VDAC1, STARD10, KIF5B, HNRNPF, GATA3, PA2G4, RPLP2, MCM7, DDX6, NDUFV2, ABCF1, HNRNPA1, MTHFD1, ARMCX3, KRT18, CHMP1A, PARK7, AK2, CCT4, FASTKD4, RAB14, ATP5PF, ACTG1, HDAC1, SMARCC2, PEBP1, RAC1, PPIL3, PDHB, GLO1, FEN1, HSPE1, SFPQ, PCK2, NDUFB3, PCBP1, SYNCRIP, CRABP2, EEF1B2, SUPT16H, AKR7A2, DPP3, LGALS3, ACTN4, HNRNPA3, IDH2, ERLIN2, TKT, EBNA1BP2, ETF1, OGDH, SMC1A, SERPINH1, ARF4, APRT, RDX, MYO1C, ERGIC1, BCAP31, HMOX2, NDUFS1, LUC7L, CBX5, SRRM2, KHDRBS1, SLC25A6, NDUFS2, TUBB, MYOF, UQCRFS1, GNAI2, PSPC1, G3BP1, YWHAZ, PSMD13, CORO1B, ACAA2, RPL11, LXN, HSD17B8, HSPA4, PRDX2, MSH2, HDGF, GSTM3, LMNB1, H1-3, HNRNPAB, P4HB, HSPD1, YWHAB, RMDN3, OAT, PTBP1, BDH1, CA2, LMNB2, RPS15A, YWHAH, HNRNPH1, RPS2, PPP2CA, AP2A1, HSP90AB1, NLN, AP1B1, PRKCSH, USP5, PRPF6, COX6C, HMGB3, RRBP1, RBMX, BLVRB, SOD2, VCP, ALDOC, PARP1, ATIC, UGGT1, PIN4, DARS2, MTA2, CISD1, ANXA4, SPR, H1-5, AGR2, IDH3A, GLA, PSMA7, SF3A3, ALDH7A1, AFG3L2, RAB1B, NUDT21, RPL19, FKBP3, MRPL43, NPEPPS, HSP90AA1, STMN1, MTCH2, H2BC21, PSMA1, HK1, HSPA8, API5, DDX42, PSMD4, U2AF2, RPN1, LONP1, PDCD6IP, PRDX4, TSFM, H2BC13, TALDO1, DHX9, GCN1, PRDX5, ETFA, SF3B2, RAB7A, ARF1, PSMC2, RPS11, LUC7L3, YWHAQ, ATP5ME, HNRNPA2B1, NOP58, S100A13, EIF3D, EZR, RSL1D1, SNU13, HDGFL3, SRP68, CYB5B, ACADVL, ATP1B1, RPL24, TPD52, GSTK1, ECH1, ANXA5, TOP2A, BUB3, LRPPRC, APEX1, NPLOC4, PRPF4, SEPTIN8, ERH, TARDBP, PRPF31, EEF1A2, RAB18, NUCB1, CCDC47, PSMA3, SEC11A, SRP54, TUBB4B, CPSF7, IQGAP1, ANXA6, THEM6, CBX3, PTRHD1, FARSB, PCBP2, MLEC, SARNP, SMC3, SPCS2, PDCD6, TPR, RPL8, DHRS4, GRSF1, H4C1, MYH14, NPEPL1, RAB2A, PPIB, SEC31A, TIMM13, CYCS, TIMCC, MCM4, ECHS1, UGDH, RPL17, SF1, PAICS, DAD1, MARCKS, NUCLEOLIN, ACTR3, BASP1, RTCB, PRDX3, ATP13A1, DAP3, RPS3, SFXN1, HMGB1, RPS13, HNRNPUL2, GPD2, SAR1A, USP39, CYB5R3, RPL35, DPYSL2, POR, PGRMC2, LMAN2, MCM6, NCBP3, HNRNPD, RPS10, RCC1, RANBP1, NR2F2, CDC37, TAGLN2, EPHX1, TUBA1C, ABHD11, FARSA, HNRNPDL, RPL23A, SRSF5, KARS1, RPS9, GNB1, RPS14, PFKP, DPM1, ACAT1, RMDN1, SMARCE1, TMEM43, ATP5PD, PPA2, CTSD, SSRP1, ALDH5A1, TOMM70, PRPF8, SQOR, SCCPDH, YWHAE, ACAD9, ATAD2, HADHB, ERO1A, DEK, NDUFA13, NCBP1, EIF4A1, UBE2V1, PTPN1, GLB1, TPM4, IARS2, GANAB, RCOR1, RACK1, CCAR2, STAU1, SF3B3, GALK1, RBM3, AARS1, PES1, HEXA, RAB11B, ATP5PB, NDUFV1, SET, IMMT, KPNB1, NHERF1, PDIA4, TRIM33, ALDH18A1, DDX17, TPBG, HNRNPC, SART1, MRPS7, AK3, RBM4, SF3A1, PSMB6, SELENBP1, HNRNPA0, TNPO2, GOT2, RPS18, SARS2, CAPZB, APMAP, EWSR1, G6PD, RAB5C, CANX, ACTL6A, YBX1, EMC8, DNAJC19, CCT7, SEPTIN11, ACIN1, RBBP7, CLDN3, FLNB, NANS, PSMA6, ARCN1, SRC, UBE2K, AGR3, EIF2S3, ALDH1B1, AHCY, PSMB2, HDHD3, HIBADH, RBM39, RCL1, NUP93, PDHA1, MAGOH, TBCA, MRTO4, DPP7, SFN, LDHA, TMED4, ILF2, EEF1G, NDUFA10, CISD2, DDX46, SRSF3, EIF4H, MMAB, NSDHL, DNAJC9, RBM14, PDIA6, LETM1, NDUFS5, OXCT1, CKAP4, TPI1, PGAM5, CSTF3, CTNNA1, ZNF207, HNRNPU, GRB2, ATP5PO, PPIH, RPL36, AP1G1, SMARCA5, TPD52L2, SUCLA2, RAP1A, DDAH2, PICALM, CD9, ALDH3A2, SRSF9, VDAC3, PHB1, SYNJ2BP, ACLY, TRA2A, BNIP1, CYP51A1, CPT1A, PRDX1, SND1, PPT1, GATAD2A, PFN1, NOP2, FKBP4, CPT2, EMC2, ATP5F1D, HSPA5, RRS1, CNPY2, FUBP1, EEF1D, DDX27, AIFM1, EIF3G, PPP3CA, CPNE3, PSMD3, SRP72, NAPA, CHD4, EPPK1, RPS8, OTUB1, DCAF7, TPM3, CSDE1, MYL12A, SRSF2, FASN, DDX1, MCM3, FH, CAPNS1, LSS, PGK1, VPS35, LAP3, SYNGR2, FLNA, NUP98, PGD, FBP1, RALA, RPLP0, ACTR2, DDX23, CHTOP, SNX3, HSDL2, RPL28, FKBP9, EFTUD2, H1-0, UBL4A, ANP32B, TFRC, U2AF1, KHSRP, SLC25A5, ATP6AP1, VAPB, MKI67, GAA, MTDH, DYNC1I2, RPL13, DDB1, EIF3C, TMPO, DDX39A, SLC25A13, CD2BP2, SLC3A2, HNRNPR, CAT, HSPH1, CDK1, AGK, REEP5, SUB1, ERP44, PMPCA, DDOST, DSP, RPA3, ISG15, PPP2R1A, COX4I1, SRRT, GNAS, TMEM205, EMD, HP1BP3, STOML2, PITRM1, UQCRB, H1-4, SBDS, LAMP1, SEC61B, GTF2I, EIF5, PSMD11, PXMP2, SDHB, RPL3, DLD, LUC7L2, H1-10, TMEM214, RPL31, TOP1, KRR1, S100A11, RPL7A, HSP90B1, DLAT, TCEA1, CAPZA1, XRCC6, NHERF2, TOP2B, CCT6A, ABAT, PPIA, UBE2N, CLTC, PLEC, ALDOA, ARHGDIA, CCT5, HEXB, NME1, RAN, UBQLN1, HSD17B4, MRPL22, PPL, NUMA1, ALDH6A1, RPL26L1, GRHPR, SRSF6, RPL7, MYDGF, ALCAM, PPP1CA, GNA11, UBA52, SNRPB, ATP2A2, TST, RPRD1B, MAPK3, MCM2, GPI, EEF2, MRPS23, UBA2, RPS4X, DNM2, VDAC2, YWHAG, DTYMK, UQCRC1, EHD1, PCNA, ACO2, SRSF1, CSE1L, MATR3, THOC6, MRPS34, EMC3, MOGS, PRPF40A, UQCRC2, TMED10, TXN, XRCC5, NDUFA12, SNRNP70, SHMT2, STAG2, CHCHD3, NFU1, SPTBN1, ATP1B3, FKBP11, SEPTIN9, AHNAK, RPS6, C1QBP, ATP5F1A, PSMD9, SLIRP, ATP5MK, SEPTIN2, LRRC59, CCT8, GDI1, SLC25A24, VCL, H1-2, DCXR, MMUT, COPB1, GIPC1, RTN4, ECI1, ANXA2, NDUFB4, ARL3, CAPN1, RPL18, GLUD1, RALY, KTN1, MDH1, GDI2, HSPA9, SNRPD2, DYNC1H1, TRAP1, SSBP1, MCCC1, NPM1, PRKDC, CLTB, RAB3D, BCAT2, COX5A, TOMM40, ERP29, RNPS1, TRNT1, ATP5F1C, BZW2, ANXA3, GRPEL1, PSMC5, DHX15, RARS1, PSMB5, HNRNPL, PSMA4, MRPS22, FAF2, CPSF6, ATP5F1B, RUVBL2, GNA13, SDHA, PABPN1, MT-CO2, CTNND1, SLC25A1, SAFB, SRPRB, GMPS, LMNA, SNRPA1, MACROH2A1, HADH, SUCLG2, XPO1, PRDX6, ATL3, HEBP1, MDH2, TRIM28, CCT2, CALU, ATP1A1, JUP, PNPT1, PSMD7, ETFB, RPL10A, RCC2, LSM4, PUF60, PSME1, COPE, CLTA, CACYBP, HNRNPH3, NONO, RPL27, PMPCB, ISOC1, FDXR, PGAM1, HNRNPUL1, TMED9, THOC2, HSPA6, RPSA, GLG1, NAP1L4, COX5B, ALDH4A1, SEC22B, GET3, HARS1, MAPRE1, RPL27A, SNRNP200, STRBP, MCCC2, SPCS3, AP2B1, DDX5, SRSF10, SEPTIN7, CTTN, FBL, PGRMC1, RPL34, CLPB, COPA, MRPL46, RPS3A, PRKACB, RFC2, PNN, FUBP3, NDUFB10, PDIA3, ACTBL2, MRPS6, VTI1B, CALM3, SGPL1, GFM1, CUL3, PSMD5, PRPF19, COPB2, GPD1L, FXR1, VRK1, TIAL1, RPS25, H3C15, TARS1, MRPL49, DDX3X, NACA, PYGB, CALR, PLOD3, RNPEP, RUVBL1, HDLBP, NIT2, ARPC3, PCYOX1, MYL6, NIPSNAP1, HADHA, HSPA1B, TOR1AIP1, S100A16, MRPS28, EIF4A3, CLINT1, IDH3B, AHSA1, PTGES2, MRPL41, RAB6A, CAP1, ESYT1, FKBP1A, HNRNPK, COPG1, PSMB3, SPRYD4, NME3, TXNDC5, CYB5A, HNRNPM, DENR, IDH1, SPTAN1, RPS19, DECR1, SNRPD1, CAND1, SRP14, ATP2A3, ARL8A, ILF3, MRPL15, GLYR1, GBA1, OPA1, FUS, CS, DHTKD1, HSPB1, DLST, UFL1, RFC4, MYH9, SLC25A11, ACTA1, RAD23B, CLIC1, STIP1, SF3B1, CRNKL1, UBA1, LEMD2, HMGB2, FLOT1, UBTF, UHRF1, TRA2B, PABPC1, ANP32A, UBE2L3, MESD, SRSF7, CFL1, TMX1, PAFAH1B3, UBE2M, RBBP4, NUDC, ALDH9A1, SNX1, HYOU1, UFD1, PHB2, THRAP3, NCBP2, SNRPD3, MYL1, ACBD3, TUFM, RPL6, NOP56, ARPC2, EIF2S2, DHRS7, CAPG, PSMA5, EIF6, EIF3E, NSF, MRPL58, HSD17B10, NRAS, SRPRA, RBM8A, RPL15, PMM2, DNAJB11, SCP2, ELAVL1, TSN, GAPDH, SEC24C, SLC27A3, CBR1, ACTN1, ELOB, ASAH1, MRPS2, ELAPOR1
Column: pr4c00102_si_004.xlsx-Supplementary_Table_S2_E2_profi-Unnamed_1

Genes (1698): AGR3, RAB8A, UGGT1, MANF, TSN, EIF2B1, GADD45GIP1, PCCB, AP2A1, VARS1, TPD52L1, NCAPG, CD99, HSPA6, SYTL4, SEC22B, CCT2, NFYC, TMEM126A, AP1B1, NDUFB1, MSH6, TRPM4, FKBP11, SDHB, TECR, RPL17, UBE2M, RAB13, NKIRAS2, DDOST, HMGN1, GALNT4, MYOF, TACSTD2, ZNF22, DCTN3, SNAPIN, UBE2H, PTP4A2, MAGOHB, MYDGF, MMUT, SELENOT, CLIC1, RAB23, ACADM, BCAM, SLIRP, TMEM192, VCP, HEBP1, GANAB, MAD2L1, SLC25A11, STARD10, DNM2, GALNT3, RNASET2, ECH1, CLTB, SND1, MTIF2, NCSTN, TMEM205, RAB3A, NENF, DIAPH1, MRPL18, POLDIP2, HSPB1, UBA52, GFM1, HNRNPM, RHOT2, RPS4X, ELOB, TMEM11, FUCA1, TOR2A, ARL15, COMMD2, MAVS, VPS28, ATP13A1, NUCB1, UBA5, WASF2, HADHA, SLC3A2, MRM3, TUBB6, BSG, NRM, DDX6, SAMM50, SFXN2, CDK2, PTPMT1, MRPS11, GNA11, LYPLA2, RAB10, ACTR3, CPT2, COTL1, VDAC3, DCAKD, FTH1, SNX12, FUCA2, AGR2, RPS15A, KARS1, MRPL17, DNAAF5, TUFM, CAPZA1, STX8, ITGB1, CAB39L, TACO1, FUNDC2, RUVBL1, EMC2, PPIA, MRPL47, TOP1, ATP5F1A, ERLIN2, MRPL2, TFRC, PEBP1, NUP210, INPPL1, MTCH2, ERP29, CAND1, HUWE1, DDX3Y, SUB1, HIP1, LETM1, RABAC1, MRPL40, CAPN1, SFXN3, PDPR, RDH14, TMEM238, APRT, CLPTM1, EPHX1, YES1, DPP7, DHRS7B, RBBP4, UFL1, COX5A, SEPTIN8, PGAM1, LAMTOR5, CD81, TMEM35B, EPB41L1, ATP5MK, RCC1, BASP1, DAP3, DHODH, ELAVL1, MACROH2A2, NUDC, ABHD17C, CA12, RPL5, LRPPRC, NTPCR, SPC25, SLC39A7, RPL38, DECR1, MYL6, BRK1, RPS24, RPS27, CD58, CIB1, GLUD1, PICK1, RPL35A, SDHD, NOMO1, MAP2K2, RRAS2, RDX, PLBD2, UBL3, AP2B1, SRI, NAT14, ARPC5, STMN2, UNC45A, COG4, RAP1B, NME2, NHERF2, DYNC1H1, FEN1, SPTBN2, MRPL11, RPL29, COA3, PRDX2, MPV17L2, CMC2, RPS21, DYNC1LI2, KIF23, VPS4B, HDGF, TRAPPC3, ACAD9, SLC44A1, KIF4A, NDUFA2, ATP6V1E1, TSG101, COG1, EEF1D, DUT, SEPTIN11, VDAC2, SSBP1, MRPL10, ATP1B1, ALDOA, LAMP2, OARD1, SCIN, HIBCH, VANGL1, KTN1, NDUFA6, UQCRC2, ATP6V0C, CNNM4, NUP205, ANXA7, ERO1A, H2AC21, LIN7A, PDLIM7, MYO1D, PSIP1, ALDH5A1, RPL30, EIF3I, MED20, SSR4, STX7, CEACAM5, CALR, MRPS16, RPS25, MRPL13, AARS1, MYL12A, PRR14L, RPS23, RPN1, ATP6V0D1, PSMB3, UQCRB, TOP2B, SNRPN, RAB5B, SNX3, TARS2, CYCS, SLC35A4, NUDT5, TRAPPC1, AK1, LAMTOR3, NDUFA3, SDR39U1, SCAMP1, ARPC4, PDCD6IP, MCM3, NDUFS1, PSMA7, SMC3, COX6B1, CDIPT, COX4I1, PIGK, HEATR6, ACO2, TSPAN15, GDI2, CUL1, LAMP1, PDLIM1, ARPC5L, PRDX4, SLC25A22, PRCP, NFU1, CCDC47, LYPLAL1, NHSL3, FLNB, SFXN1, SLC6A14, TMBIM6, ATP5MF, LACTB, COPS5, MCEE, TPM1, NDUFS3, DNLZ, DSTN, NDUFS7, DSP, LRRC49, EIF2S3, ATP6V0A1, SCPEP1, SELENOH, HMGB2, KPNA3, DNAJB1, OSBPL8, MRPL22, RAB11A, TGOLN2, ERG28, CTSA, RAB27B, ENO1, RAB2A, GOLIM4, SLC6A6, PIGT, CHCHD6, H1-10, ALDH4A1, EIF5B, PPP2R1A, IGSF3, SEC11A, CCT7, HSPE1, GAN, CHMP2A, RAN, VAPB, FAHD1, SUPV3L1, LMAN2, TCEA1, TPP1, UFM1, ALDH3A2, ATP5MG, LMNA, AP1G2, DNAJC9, CSNK1A1, NME6, RALA, CACYBP, TMX1, TRAPPC4, OXCT1, DDRGK1, NIPSNAP1, MRPL41, ATP2A2, SCARB2, XPO5, RAB1B, PCLAF, PAM16, C12orf57, WDR1, SH3GLB2, MESD, CALU, FKBP3, PKM, OS9, DNM1L, ARPC2, RAB5C, SUGT1, U2AF1, GUSB, FAAH, XRCC6, DNAJC5, GLS, ARL8B, DCTPP1, SH3BGRL, MRPS15, COX20, LEMD2, CTDSP1, CKAP4, PTCD3, GRPEL1, HADHB, UQCR10, NMD3, UQCC1, H1-4, MRRF, MGST3, LACTB2, ACOT8, APOD, MRPL42, PTRH2, TUBAL3, MAGED2, PPP1CB, SRP54, COQ7, NACC1, ALDH6A1, EPB41L2, HPRT1, GHITM, PDHA1, PPA2, MTHFS, LIN7C, BUD31, HCCS, HSD17B10, NUCB2, FBL, SLC25A29, TPT1, POLR2G, VMA21, PCBP1, CSNK1G1, LRRC1, BID, RAD50, MRPS7, PRKDC, RABGAP1, PHB2, H1-5, MRPS18B, PPP1CC, PXMP4, MTDH, EHD4, SDF2L1, MLYCD, MARK2, UBE2G2, MRPL23, GOSR1, PSMA1, SUMF2, RPL10A, DECR2, DRAP1, ACTG1, NHERF1, EIF1, H2AZ2, TIMM9, GGCT, TOR1B, SBDS, MYO1C, NCAM2, EPCAM, S100A11, NDUFB9, RPS14, PLGRKT, PDS5B, MAZ, GNA13, IDH3A, MRPL19, NDUFAB1, GLIPR2, RPS11, SERPINH1, RPS17, MATR3, IST1, SLC25A4, SOD2, TBC1D10B, ROCK1, NR2F2, YWHAZ, TIMM13, RAP1A, ATP6V1G1, CLPP, RPL35, TFAM, HSD17B8, P4HB, ACSF3, CELSR2, TNPO1, HMGB1, ATP6V1D, EMD, PTPN1, CPNE3, DNAJC1, PDHX, SCFD1, RRBP1, EEF1A2, STT3A, RDH11, ILK, DNMT1, BRI3BP, SLC25A10, JUP, FKBP4, YWHAB, AK2, H2AX, AGK, FAU, SEPTIN7, ATP6AP1, RAD23B, GET4, PRPF19, FAM162A, ARL6IP5, TAOK3, RAB6A, LONP1, RAB27A, MYO6, RPL7A, YRDC, NDUFB10, DNAJA1, FANCI, H2BC17, PSMG1, ALG5, CDK5RAP3, MCCC1, HLA-A, NDUFB3, SERBP1, CLIC3, SLC39A6, LASP1, BCAP31, ACTR2, EIF5A, ARL3, SLC25A5, SLC27A4, DLST, ATP5F1C, SCCPDH, PREX1, PSMC1, MRPL21, LLGL2, RABL3, HEXA, GPD2, CS, FH, SLC7A5, NPEPPS, GOLGA7, PC, DCTN5, PXDN, RPL3, RPL27A, PKP3, MRPL45, MAPK3, UQCRC1, TOR1AIP1, NUMA1, IMP3, NAPG, EEF2, PSMB1, CRIP2, CKMT1A, CD44, S100A16, DHCR24, SLC1A5, EPS8L2, PPP2CA, SURF1, TOP2A, PRSS8, PRKACA, ETF1, TAOK1, HIP1R, SPTBN1, ACADS, MARCKS, CRYZ, STXBP2, GNG12, RHOA, PGK1, MBOAT7, ADPGK, RTRAF, IGF1R, ECI2, THEM6, AFG3L2, NDUFAF6, MRPS23, COG2, SUPT16H, MRPS10, CTNNA2, PDIA5, CA2, CTTN, COPE, CYP51A1, TIMM10B, SERF2, PLIN3, PGRMC2, HSPH1, PCYT1A, PUS1, RAB7A, GOSR2, MRPS25, EZR, ZNF787, MAN2A1, TOMM70, GET3, RPL13A, MAP4, INPP4B, MRPL50, NDUFB8, HEXB, COX16, REEP5, HADH, SKP1, NDUFV1, STAT1, RAB9A, TPI1, SEC61G, RPSA, NRBP1, SIGIRR, SNRPD3, CARD19, CAPZB, APOOL, H1-0, MRPS9, THYN1, YY1, MACROD1, COPB1, MRPL58, NDUFS8, DARS2, SMC1A, CHCHD3, PIN4, FASN, MCTS1, DHCR7, PSME3, IDH3G, MTHFD1L, CLTC, VPS45, FLOT2, GNA14, MLEC, TMEM65, TMPO, HPCAL1, GCN1, RPLP0, FIBP, SLC25A24, CLDN3, CASK, SYNGR2, SACK1H, MRPL1, FLNA, ERBIN, GCA, ADAM10, HSP90AB1, ACOT1, CDC42, SPTLC1, MOGS, CLTA, MRPL24, SEC23A, LYPLA1, MRPS18A, HIBADH, APMAP, RER1, HACD3, POLR2B, TOMM22, VTI1B, APOO, NIPSNAP3A, COX6C, HSPA1B, NIBAN2, NUDT21, PRUNE1, MRPS6, NPM1, AIP, NAGLU, SSR1, SMDT1, EPPK1, MYH9, NDUFA9, RTN4, ANXA2, PPP1CA, PMPCA, NDUFC2, MYCBP, ESYT1, HSPA8, RCC2, PARK7, EHD1, PHGDH, DHTKD1, ACOX1, HNRNPA2B1, UQCRFS1, MYO5C, CHMP6, CTSB, IPO7, HSCB, RAP2C, C1QBP, CYB5R3, SEC31A, RPS29, GAA, PTGES2, DNASE2, NDUFA8, TIMM29, UMPS, ZYX, PYCR2, RPS9, SDHA, VDAC1, ACTA1, GGH, SHC1, MISP, ARF1, TMEM97, GSTK1, EML4, HSP90B1, PCBD2, OXSR1, DLG1, TMED5, GOLGA2, POTEE, KIF5B, GNG5, COQ6, MAN1B1, CYB5B, GOT2, RPS19, PDIA3, RPS26, GPD1L, MRPL15, SDC1, PRKCSH, SDHAF2, STX17, PRDX3, MRPL14, CDK1, EIF4A1, EDF1, UBE2E2, ATP6AP2, EMC3, GMFB, AKR7A2, PDCD6, PRKAA1, EIF3L, RMDN1, NDUFA5, ATPAF2, ACP1, ARPC3, CYB5R1, RRAS, SCP2, MRPL4, CSE1L, DYNLRB1, HMGN2, RPL18A, NUCKS1, ANXA6, PEX14, DIABLO, MUC1, TXN, GATD3, ALYREF, ACOT9, ACBD5, POLR2H, ACADSB, ATP2A3, PFN1, IER3IP1, NDUFS6, PITRM1, HNRNPK, MBLAC2, AP1G1, RPL9, PRDX1, RAB1A, ATL3, GPX4, MAOB, HM13, ARF4, EPHA2, TAMM41, SLC44A2, RACK1, SSRP1, VAPA, SLC2A1, PRDX5, GRHPR, TOR1A, ITGB4, CTCF, CALM3, RARS1, CLPX, MRPS21, ARL2, CNOT9, TMED2, MRPS26, RPS28, ATP5ME, TBL2, RPN2, DPM1, NAPA, SEC61A1, SEC62, SEC61B, ARFIP1, ECHS1, TIMM17B, PSMC6, ACAT1, OPA1, SEC63, SEPTIN2, CGGBP1, ATP5F1B, RPL11, YWHAH, MRPS2, STOM, RSU1, SLC25A13, MRPS33, CANX, LMNB1, NCLN, LGALS1, PSMA2, RNF185, LRRC57, AK3, RDH13, RACGAP1, UBE2Z, MOB1A, CAD, XRCC1, TPD52L2, COPZ1, HDAC1, CNP, NME1, WDR5, CHD4, DNAJC30, TAGLN2, DBNL, CYRIB, KPNB1, VMP1, UBE2N, CYFIP1, NT5DC2, PRKAG1, MRPL39, HSPD1, MRPS35, DCTN2, RPA1, HSDL2, PDIA4, LAP3, ERLIN1, RPL13, TXNRD2, DYNC1I2, UQCC6, BLVRB, PPIF, KRT18, SUCLA2, RHOG, RPS10, BANF1, NDUFB4, TMEM109, H4C1, ZFP91, RPL6, SLC25A40, SGPL1, UBE2K, DNAJC3, H1-3, TMED4, MRPL28, HPDL, HDHD5, RAB14, MTX2, EFHD1, SUCLG1, DNAJA3, MRPL20, EMC1, MRPS22, PSMF1, HSPA9, GNS, SGSH, ATP5PB, DYNLL2, SPCS3, S100A14, RPA2, ALDH7A1, LYN, GNAS, TIMM21, ABHD11, STK26, MRPS27, YWHAG, TIPRL, VMA22, PDHB, SCRIB, MAPRE1, BCS1L, PAWR, LAMTOR1, PSAP, SLC27A3, PSMD7, CCT4, RPL14, EXOC4, STIP1, CCDC90B, SPTLC2, IPO5, ERMP1, CYP20A1, SRP19, EXOC6, RBMX, PCYOX1, MRPL43, STOML2, RTN2, OPA3, GLA, CAV1, DBT, PARP1, STT3B, RPL10, ARL8A, EMC10, GNB1, ABAT, MIMS1, DERL1, YKT6, EXOC5, MRPL12, HAX1, STX12, RAB11B, DLD, SH3BGRL3, TUBA1C, PGD, NUCLEOLIN, SLC25A3, UACA, RAP2B, MMAB, CBX3, PSMB4, PLOD3, TMEM70, EPHB4, HAGH, MCUR1, LRRC59, PDAP1, RUVBL2, PSMD6, MT-ATP8, HTATIP2, FLOT1, UBL4A, LGALS3BP, CTNNA1, COQ5, HDGFL3, RPL26, TMEM214, RPS3A, DLG3, TIMMDC1, GLG1, AK4, PLOD1, TST, CHMP2B, NDUFB6, SMC2, MECR, EEF1G, MAX, MT-CO2, PDXDC1, HNRNPD, MIA3, TRMT10C, RAB21, UBR4, CDH1, XRCC5, POR, CAP1, ACSF2, ANXA3, RPL31, DYNC1LI1, EPB41L5, PAPSS2, OCIAD1, AKR1C1, IPO9, COPG1, ERH, ARMCX3, MON2, RAC1, VPS29, MRPL37, VTA1, GLRX5, SPTAN1, VRK1, FAF2, PRXL2A, COG3, ERGIC1, TM9SF3, FBP1, IDI1, MDH2, MRPL38, NDUFS5, SFT2D3, NCS1, COG7, HNRNPC, HMOX2, PMPCB, SNAP23, IDH3B, ABCC1, CORO1B, PLCD3, H3-7, APEX1, RPL19, MRPS14, IBA57, PPIC, SUCLG2, TRAP1, HNRNPAB, PSMA3, TMEM43, ACAA1, IARS2, SAR1B, ASAH1, DBI, ACOT13, LIG3, MPG, DNAJB11, TJP2, DAAM1, SNX6, EMC7, ETFA, RAB5A, CRABP2, STX3, LPCAT1, ZMPSTE24, DCXR, VAMP8, AHSA1, NNT, NDUFB5, TBCA, ATP5PO, ECI1, MCCC2, ITGAV, ARPC1B, PEX11B, SLC38A1, MMGT1, RPL12, ARCN1, BLVRA, ORMDL1, GSTM3, WFS1, CUL4B, ILF3, GNAI2, BZW2, ITGA3, GNG10, UQCRQ, PPP2R5D, API5, NDUFA10, SLC25A6, DDX39A, ATP5PF, MTREX, ABHD14B, TNPO3, ATIC, RCN2, SRPRB, RPS6, EFHD2, PPP2R5E, PSMD5, EARS2, ACTBL2, HDAC2, BCAT2, MED30, CADPS2, PRKAR2A, PTBP1, GM2A, RTF2, TMA7, FIS1, GAPDH, BAG3, G6PD, ACSL3, TMOD3, RPL36, HINT2, GLB1, OTUB1, VASP, S100A13, PGLS, ZNF185, AIF1L, RPL24, ARF6, VPS25, SLC29A1, ATP5IF1, MDH1, CYB5A, PA2G4, PLCB3, RPL34, TSFM, ABI1, PICALM, ECPAS, RPS20, GNB2, CAPNS1, AKT1, HK1, CHP1, EMC4, GNAQ, TPM4, NCAPH, MRPL9, COG6, TP53I11, CAPZA2, HSD17B4, ISCA1, PACSIN3, RPS16, NDUFAF3, AHNAK, ARMC10, MGME1, PPT1, MISP3, MACROH2A1, RPL8, UBA1, DDAH2, H2BC9, RIDA, CTNNB1, PIGS, GTF2I, RMND1, FAM3C, SMC4, UBE2I, NSUN4, DNAJA2, DTD1, DHRS2, TNPO2, NSF, TMED1, ATP6V1A, RANBP1, PTPRF, ACADVL, ATP1A1, TMCO1, TKT, PRKCI, TRIM28, HINT3, TMED7, PSEN1, CNOT1, NAP1L4, RAB18, RPL23A, TIMM23, ATP6V1F, LYPD3, RPL28, CETN2, RPL27, CAPG, RPL23, ALCAM, EXOC2, CCT6A, YWHAQ, UBE2C, MRPL3, ZW10, FKBP2, RPL7, PHB1, RPS2, CISD2, RPS7, UGDH, LRATD2, PHLDA3, NDUFV2, ALDH18A1, ELOC, NCBP2AS2, SLC25A15, PAFAH1B3, CPT1A, COX5B, VMA12, CDK5, TLN1, ETFB, SEL1L, DDB1, RPL4, SRP68, ATP1B3, FASTKD4, TM9SF1, CHCHD4, GLTP, RAB3D, SVIL, F11R, GIPC1, SQLE, L2HGDH, PSME1, NDUFS2, RPL22, REEP6, CFL1, GNAI3, NCKAP1, CCT8, SMARCA5, EXOC3, PPP1R12A, GPI, TOMM40, TUBB4B, PTP4A1, HCFC1, OCIAD2, SURF4, RPL21, IMMT, YWHAE, UBTF, RFC3, RPS13, CERS2, PSMB5, CORO1C, BZW1, LSS, PSMB6, GDPD3, NAMPT, TM9SF4, DEK, PARD6B, CTSD, PAXX, CBX5, ALDH1B1, STX4, GBA1, RPS3, NDUFA13, MAP2K1, CD276, PTGES3, LIMA1, DLAT, B2M, HP1BP3, IQGAP1, ISG15, MRPS17, FDXR, SNRPD2, ANP32B, ISCA2, MRPL44, HARS2, ARHGDIA, TIMM44, SEPTIN9, SPR, FDFT1, SRP14, KDM1A, ATP5PD, ATP5F1D, LGALS3, CD47, LMNB2, BCAP29, NDUFAF4, HYOU1, PDCD10, DHRS1, GRB2, KPNA2, ATP5MJ, TPM3, COPA, RPL15, NSDHL, PCBP2, STX16, PBDC1, GLRX3, SEPTIN5, STAT3, CNPY2, LMAN1, EEF1E1, GOLT1B, EXOC8, TMED9, SNX2, MRPL16, PCK2, ACTN4, SLC12A2, VAT1, NDUFA12, CHMP4B, CAT, CSRP1, LRPAP1, NANS, PGAM5, HNRNPU, DAD1, PYCR1, P4HA1, PSME2, UBE2Q1, OGDH, PLEC, RPS18, TRIP13, HMGCL, RPLP2, MRTO4, HSP90AA1, YARS1, L1CAM, MSH2, PSMD10, ANXA4, PLS1, AIFM1, KGD4, SQOR, TJP1, SFN, NCAPD2, ACAA2, CTNND1, AIMP2, RAB22A, CCT3, SMARCC2, CD9, NIPSNAP2, RPS8, PSMC4, HIKESHI, MPP7, PYCARD, ISOC1, LDHA, NUP93, CLIC4, MRPS31, CBR4, IDH2, DNAJB6, SPRYD7, DNAJC19, HMGB3, MTX1, PGRMC1, ANXA5, PURB, MAN2B1, PTMA, SPCS2, ARFGAP1, RPS5, CUL3, PMVK, VAMP3, MTOR, PLCB4, EIF2S2, PDIA6, SOD1, PSMA6, NEBL, RPL18, CSTB, MYH10, XPO1, PRDX6, CYC1, VPS35, MPDU1, EVL, ABHD12, COX7A2L, NDUFS4, F8A1, SLC25A12, GLO1, KRAS, MYO1B, COG5, ZKSCAN1, RPS12, H3C15, HNRNPA3, PSMB2, SCARB1, SLC7A2, DBN1, PRKCD, HSPA5, MRPS28, ALG13, MRPL49, TTI2, TIMCC, CAB39, FUT8, SYNCRIP, ARF5, NME3, EBP, RALB, MRPL46, EMC8, H1-2, STXBP3, MTHFD1, ERP44, ELMOD2, BDH1, ENPP1, ERLEC1, TMED3, BAX, NDUFA7, TIMM50, SELENBP1, PSMA5, EEF1B2, VAMP7, SLC25A1, DHRS7, MYD88, RAB35, ACTN1, ETFDH, SNF8, CISD1, ABCF1, ATP2B1, HSD17B12, GATA3, ATAD1, SARS2, RAB31, PPIB, IVD, BAIAP2, UBE2V1, WARS2, SCO1, DCTN1, SHMT2, SYNJ2BP, MRPL48, DHRS4, PCMT1, ERGIC3, ITGA2, TUBB3, CKAP5, PNP, SCAMP2, TXNDC5, NDUFAF2, ARHGAP1, HDHD3, GRSF1, AP2M1, CLPB, MRPS34, IPO4, PPP1R7, TMED10, TPD52, RAB25, ATAD3A, EIF1AX, POLR2E, SNAP29, MYH14, DTYMK, NELFCD, MARCKSL1, PNPT1, EIF4G1, MGST1, TMSB4X, RPA3, HIRIP3, EIF3K, TPBG, VCL, SRP9, GORASP2, TXLNA, YME1L1, EIF2S1, MGMT, BAG6, TUBB, SELENOS, PPP3CA, DNPEP, TSLIG3C, PPIH, NRAS, CHMP1A, SPRYD4, OAT, EIF2B2, S100A10, GUK1
Column: pr4c00102_si_005.xlsx-Supplementary_Table_S3_E2_profi-Unnamed_1

Genes (76): SET, FLNB, ABHD14B, PLEC, FUBP1, DBNL, SF3B2, ISOC1, NASP, AGR3, GSTM3, GNAS, INPPL1, ISG15, HNRNPM, MYO1B, ARPC5L, LASP1, TARDBP, ARPC1A, VAMP8, SEPTIN9, SRSF7, LMNA, SRSF3, PAPSS2, S100P, LMNB1, NQO1, AKR1C1, NSFL1C, PYGL, PREX1, PPIB, TFRC, SYNCRIP, APMAP, RAB2A, SCIN, KYNU, POR, FUS, UGDH, TMSB4X, PCBP1, CA2, RBMX, MAPRE1, IDH2, ASS1, HNRNPF, LGALS3, EIF4G1, HDGF, CALML5, POTEE, SUB1, H1-5, FKBP4, EIF3C, EFHD2, KRT18, MAGED2, RBM3, RABL6, EEF1G, HSPB1, AHNAK, ANXA6, STAT1, PUF60, CYCS, NPM1, CCAR2, PAFAH1B3, HK1
Column: pr4c00102_si_006.xlsx-E2_profilling_Cyto_121622-Unnamed_1

Genes (74): ALDH6A1, PICALM, SEPTIN9, TST, FLNB, H1-2, MMUT, ISG15, ALDH3A2, LAP3, EMD, EIF3G, THRAP3, FXR1, TMPO, RBM3, HEBP1, FUS, MTHFD1, ACADVL, LAMP1, AGR3, FUBP3, PTBP1, CTNND1, ALDH7A1, PCYOX1, ELAPOR1, CA2, FKBP4, SLC25A13, SRSF7, CLINT1, OGDH, MCM2, H1-10, HNRNPA0, SLC3A2, U2AF2, AGR2, DCXR, H1-3, RPS10, NLN, EIF4H, CYCS, SF1, HNRNPA1, NME3, SQOR, AHNAK, CYB5R1, LXN, CISD1, DDX3X, MCM7, CLTB, ANXA6, ACAA2, DLD, ALCAM, CCAR2, HNRNPH3, YBX1, CAT, CRABP2, MYL12A, EIF3D, PABPC1, DNAJC9, NR2F2, RBMX, GSTM3, CPSF7
Column: pr4c00102_si_007.xlsx-Sig_B_E2_profilling_Nuc_121622-Unnamed_1

Genes (81): MAGED2, GHITM, CBX5, LMNB1, DNM2, DHODH, DNAJB6, IPO7, PHGDH, KPNB1, GAN, L1CAM, CSNK1A1, PPP2R1A, APOD, MYH9, COG7, OGDH, ACADM, DDX39A, NR2F2, PSME2, UBE2M, TNPO2, PDXDC1, ACSF2, PBDC1, SCIN, IPO9, MOB1A, LGALS3BP, PSMD5, L2HGDH, DIAPH1, PCBP1, PMVK, MAP2K2, AIP, HEATR6, PC, SACK1H, COG5, TIPRL, TNPO1, DNM1L, PCBP2, PSMF1, MGST3, MMUT, CCT8, BAX, HNRNPK, COPB1, RABGAP1, HDAC2, TARS2, CAND1, SLC44A1, LRRC49, LYPLA2, CBX3, OXSR1, CCT2, MYH10, SPC25, IPO4, CSE1L, LONP1, BID, HLA-A, DHTKD1, BAG6, TRIM28, ARHGAP1, CCT3, ACAA2, DSP, PTBP1, XPO1, EIF4A1, MAP2K1
Column: pr4c00102_si_008.xlsx-Sig_B_E2_profilling_mem_121622-Unnamed_1

Genes (203): OXSR1, EIF3G, H1-5, ALDH6A1, TMPO, CYCS, EIF3D, ISOC1, PTBP1, CCT2, EEF1G, CTNND1, ACADVL, APMAP, HNRNPA1, NR2F2, CLTB, MMUT, CISD1, PSME2, SRSF3, CBX5, ASS1, GAN, MOB1A, DDX3X, HEBP1, IPO4, TFRC, TARDBP, BID, MAGED2, HLA-A, MYH9, RABGAP1, HNRNPK, PLEC, LXN, THRAP3, PAFAH1B3, DSP, HNRNPF, AKR1C1, VAMP8, SLC25A13, EIF4G1, DNM2, ACADM, RPS10, CSNK1A1, OGDH, CCT3, AIP, PCBP2, MAP2K1, LGALS3, PMVK, ACSF2, PREX1, H1-10, SACK1H, SF3B2, LASP1, CYB5R1, NPM1, CCAR2, COG5, GHITM, DLD, COG7, GSTM3, MYL12A, TIPRL, PPIB, ALCAM, BAX, BAG6, NME3, ACAA2, IPO9, KRT18, HSPB1, CSE1L, PSMF1, KPNB1, ELAPOR1, YBX1, PPP2R1A, EFHD2, SRSF7, APOD, SCIN, UBE2M, GNAS, PICALM, MYH10, IPO7, PAPSS2, HK1, NSFL1C, EIF4A1, NLN, SYNCRIP, MYO1B, DNAJC9, DNM1L, EMD, AGR3, LAMP1, H1-3, SLC44A1, CAND1, SLC3A2, NASP, SPC25, STAT1, SF1, COPB1, TNPO1, FLNB, H1-2, FUBP3, DNAJB6, LRRC49, PC, CRABP2, PCBP1, FUBP1, SQOR, FKBP4, PCYOX1, LMNA, EIF4H, CALML5, RBM3, SUB1, AHNAK, U2AF2, TST, MAP2K2, PSMD5, TNPO2, ARPC1A, L2HGDH, HNRNPA0, ARPC5L, XPO1, DHODH, S100P, CLINT1, PDXDC1, HEATR6, MTHFD1, EIF3C, MCM2, HDAC2, CA2, POR, TRIM28, NQO1, CAT, DHTKD1, MGST3, KYNU, POTEE, PYGL, TMSB4X, ALDH3A2, MCM7, ANXA6, HDGF, PUF60, DDX39A, UGDH, ALDH7A1, HNRNPM, TARS2, CBX3, DBNL, IDH2, AGR2, SET, CPSF7, LYPLA2, FXR1, DIAPH1, PBDC1, MAPRE1, ARHGAP1, RAB2A, CCT8, ABHD14B, PABPC1, LONP1, LGALS3BP, ISG15, LAP3, INPPL1, PHGDH, DCXR, RABL6, HNRNPH3, L1CAM
Column: pr4c00102_si_009.xlsx-E2_profilling_Cyto_121622-Unnamed_2

Paper: PMC11536429
